Paper: PMC4677826
Source: Rummagene, which extracts columns of genes from supplementary tables. Genes are given as human symbols even where the study used another organism, and not in the table's order.

Column: v1.xml-Table_1-HDAC_class
Genes (9): HDAC10 HDAC5 HDAC9 SIRT2 HDAC2 HDAC8 HDAC7 SIRT3 HDAC3
